Paper: PMC9213787
Gene lists read by software from the paper's tables and supplementary files (Rummagene). Names were converted to human gene symbols, whatever the organism studied; row order is not kept.

Column: Table1.DOCX-0-Genes
Caption: Click here for additional data file
Genes (67): ALK, APP, ATRX, AXL, BACH2, BCL2, BCL2L11, BNIP3, BRAF, CASP8, CD40, CDKN2A, CFLAR, CYLD, DIABLO, DNMT1, EGFR, FADD, FAS, FASLG, FLT3, GATA3, HAT1, HDAC9, HSP90AA1, HSPA4, ID1, IDH1, IDH2, IPMK, ITPK1, KLF9, LEF1, MAP3K7, MAPK8, MLKL, MPG, MYC, MYCN, OTULIN, PANX1, PLK1, RIGI, RIPK1, RIPK3, RNF31, SIRT1, SIRT2, SIRT3, SLC39A7, SPATA2, SQSTM1, STAT3, STUB1, TARDBP, TERT, TLR3, TNF, TNFRSF1A, TNFRSF1B, TNFRSF21, TNFSF10, TRAF2, TRIM11, TSC1, USP22, ZBP1
